Paper: PMC9087334
Gene lists read by software from the paper's tables and supplementary files (Rummagene). Names were converted to human gene symbols, whatever the organism studied; row order is not kept.

Column: pr1c00887_si_003.xlsx-Table_S6R-Unnamed_1
Caption: pr1c00887_si_003.xlsx
Genes (50): ACAA1 AIMP1 ANXA5 CD2 CD247 CD28 CD3D CD3E CD3G CD5 CDK5 DDX3X DDX41 DHX36 DHX9 ERAP1 ERAP2 FAS G3BP1 GBP1 GLYR1 ISG15 LCK LEF1 MCTS1 MRE11 MYD88 NFKB1 NME1 PBK PML PNPT1 PRKDC PSME1 PSME2 PSPC1 SARNP SET SP100 SRSF7 STAT1 STAT3 TAOK3 TIA1 TRIM28 TXNRD1 UBE2I WDR36 XRCC5 XRCC6
